Paper: PMC7697007
Gene lists read by software from the paper's tables and supplementary files (Rummagene). Names were converted to human gene symbols, whatever the organism studied; row order is not kept.

Column: ijms-21-08515.nxml--Interactor_Gene
Caption: approaches have allowed for the identification of several TRIP12 binding partners (Figure 5 and **Table 2**)  List of the different protein interactors of human TRIP12ALYREFASXL1ATG16L1BCAT1CAPN1CARNS1CCDC8CDK9CDKN2ACEP19CFTRCLSTN1DCPSDYRK1AEEDEIF3IERGESR1EXOSC9EZH2FAM46AGNL3HIST1H2ABHIST1H2BBHIST1H4AIFI16KBTBD7KIAA1429KPNA1KPNA5KPNA6KRASLMBR1LMAP2K3MDC1MECP2MEPCEMTNR1AMTNR1BMYCNAE1NMINPMNR2C2OBSL1OPCMLPARP1PHF8PLEKHA4PTF1ARNF123RNF168RP2RPARPL39SIRT7SMAD9SMARCE1SNW1SOX6SRPK2SUZ12TEAD2TRADDUBCUBE2D1UBE2D2UBE2L3UBE2L6UBE4BUSP7USP11VCPVHLWDR76XRCC6
Genes (66): RP2, IFI16, CFTR, CARNS1, RNF123, UBC, WDR76, EIF3I, VIRMA, NR2C2, KBTBD7, UBE2L3, MEPCE, UBE2L6, TEAD2, SIRT7, MTNR1A, KPNA5, MDC1, CEP19, SRPK2, TRADD, H2AC4, OBSL1, NMI, KRAS, MYC, ATG16L1, KPNA1, MTNR1B, SMAD9, H4C1, SNW1, RPL39, USP11, CLSTN1, ALYREF, UBE2D2, DCPS, CCDC8, H2BC3, PHF8, VHL, VCP, GNL3, MECP2, CDK9, XRCC6, ESR1, NPM1, OPCML, CAPN1, EED, UBE4B, UBE2D1, BCAT1, SUZ12, DYRK1A, MAP2K3, EZH2, LMBR1L, EXOSC9, PLEKHA4, ERG, KPNA6, TENT5A
